Source: Rummagene, which extracts columns of genes from supplementary tables. Genes are given as human symbols even where the study used another organism, and not in the table's order.

Genes (6): C9 C5 C4A C6 C2 PSMD1
Column: 41467_2024_46652_MOESM1_ESM.pdf-1-D

Paper: PMC10951338
